Paper: PMC6926210
Gene lists read by software from the paper's tables and supplementary files (Rummagene). Names were converted to human gene symbols, whatever the organism studied; row order is not kept.

Column: mmc2.xlsx-complete_Mastertable_RE-Unnamed_40
Caption: provided in the online repository (“RBPome” tab, class I pulldown menu, http://shiny.cecad.uni-koeln.de:3838/celegans_rbpome) and in **Table S1**  Table S1. Table of WT and vhl-1 RNA Interactome and Proteome, Related to Figures 1–4Proteome dataset (blue filling): vhl-1 versus WT ttest results (FDR<0.05) and mean IBAQ intensities are presented. RBPome datasets (red filling): the results for the t-tests (vhl-1 +CL vs -CL and WT +CL vs -CL) (FDR<0.05) and the mean iBAQ intensities are presented. For detailed information see Table S1 Info tab
Genes (2010): GSTZ1 RNF145 ADPGK SMG8 ZNF277 JMJD6 MAEA ABCF3 MRPL28 RRP15 COPB1 DUS3L IMMP2L MISO1 ERCC3 ERGIC3 TRNT1 TRAPPC12 WDR26 VPS53 BROX TGOLN2 LLPH PEX12 ATG5 LIG3 SPTLC1 TRAPPC8 DCPH1 DDX23 SMC4 PUDP CEBPZ HADHB HEXD XPO1 SH3D19 BPNT2 VMP1 ZNRD2 PPIH PFAS NPRL2 HECTD1 MPC2 HPD PRPF3 ARCN1 DCAF5 ZC3HC1 SMAD4 MSH6 PGAP1 MCM3AP MAD2L1 UBXN6 TRMT6 COQ5 ZMPSTE24 CTNNAL1 TACO1 DHRS1 WASHC5 AP2M1 PIGQ TMED2 PEX1 SMPD2 PUM3 COX10 COPS5 HGD SDHA WARS1 MT-ND5 CBS RPS8 PSMA4 PIPOX PPP1R21 LUC7L3 RPLP1 PISD ELP2 DDX20 GUSB ACTR6 TOP3A BCS1L NUDC PRIM2 THOC3 GALT ERCC4 CHTF18 MRPL12 ACP7 SPCS2 RPL31 PPP4R2 GOLGA6L2 SNU13 SLC25A10 CDA PDCD10 RPTOR TREH NAA35 EXOSC6 SLC4A1AP MRPS18A NSUN5 YIPF3 MTMR9 EMC1 PSMA5 TRIP11 MAD1L1 PLB1 NCAPG2 PHYHD1 GTPBP10 SOD2 NOLC1 TANGO2 ARHGAP39 REXO2 CTDP1 RPA1 POLR2I MRPS17 NOP9 LTV1 NBAS MICU1 UGP2 LAP3 PGGT1B RSL1D1 LITAF RBKS MTX2 DEPDC5 POP1 SNRK NUP160 EIF4E2 RAB3GAP2 UFD1 FRRS1L SEH1L HDDC2 NOP2 PDHB NOSIP BPI KDM1A GTF3C3 UXT ECHDC1 URI1 RPL9 MRPL10 SPATA20 GPS1 UPF2 KIF11 SRPRB INPP5A NUCLEOLIN MRPS27 ATIC EDEM3 NHP2 MT-ND1 RSRC2 DNAJB9 MTERF3 CUL5 UBXN1 GNPNAT1 MMUT PARS2 USP14 CLUH CIP2A SNF8 GPN1 RRM1 SUOX APIP BCKDHB IMMP1L ATP5F1D STAR BSDC1 MRPS24 WARS2 MRPL3 KANSL3 NDUFV1 KDM1B ERLEC1 UBL5 ALG11 SELENBP1 TTC19 RBM25 NAA20 NFX1 DHX37 MTOR AFMID EXOSC10 KNTC1 TBC1D23 EIF3L COPS6 AFDN RIDA SMC5 RPL21 EXOC2 NPRL3 BAG2 PCID2 RPS21 COX5B MLH1 MMAA DPH2 ASPDH EXOSC4 DDX56 RAB18 MRPL1 NDUFB9 DTD1 RPS3A STYK1 HSPA9 TAX1BP3 TSFM KIF23 MT-CYB INTS8 ESPL1 TBCA MRPS9 SLC38A12 ECI2 SNRPD2 RRP8 ANKZF1 NADK2 FASN NFS1 EIF5 POLD1 HEMK2 VMO1 WASHC4 MRPL50 RPL11 CAT POLR3E NSMCE2 MUC16 LACTB THUMPD1 RPLP2 NCAPH2 DICER1 TMEM201 UNC50 RPL34 ATP6V1D UBE2J1 GNB5 GET3 TRIM71 SLC22A14 SARNP SKIC8 LIAS TYR MRPL30 HSPA13 BRF1 ERGIC2 THOC1 EAPP SIGMAR1 PTRH2 RNPS1 URB1 ALG12 USP7 TMEM65 RPAP2 CXXC1 MRI1 ATP5PB FAAH2 POR CPSF2 NUP205 EEF1AKMT2 TRRAP CWC22 HRNR AP3D1 NUP43 NDUFB3 DHPS CNOT9 MANBA TSG101 OVCA2 VPS29 NOC4L MRAS GOSR2 MMS19 GCN1 GUCY1B1 MAP2K4 SIRT1 AAR2 RPS20 TPP2 TEX2 ERCC2 SUPT16H CS SF3B3 IPMK AGGF1 TRMT11 DPH7 PDCD6IP MRPL51 GPD2 TBCC NR1I2 ALKBH6 GTF2F1 NDUFA5 TRABD WDR12 DDX49 TTC17 MRM2 COG2 MRPL18 EIF2B4 EID3 SLC30A6 AAMP BKGD AHNAK2 UBA2 LTA4H DGCR8 DDRGK1 YJU2 TMEM115 DOHH MRPS7 ABHD11 LTBP4 OXSM FPGS PAH FKBP15 ELOB UTP11 TRMT13 CCT4 NVL MT-CO2 LACTB2 STK11 EMC3 IVNS1ABP ZC3H15 SNRPE UBE2K ABT1 ARID2 ACTR2 RPLP0 PITRM1 CDO1 HGH1 RFC5 QNG1 EMC7 TBL3 SBDS SCYL1 VCL MRPL39 AHCTF1 SLC39A9 USP39 GLG1 RNASEH2A SERAC1 EXOC4 NDUFAF7 MCM6 TRMT5 DUS2 MRE11 TAT NUP133 MARS2 IVD NDUFS4 NCAPD3 CCDC25 MED20 POLR3F GTPBP4 IMMT PRIM1 POLDIP2 CIAO2B PSMB2 TBCEL UCHL5 AGPS RTF1 SMNDC1 WDR1 EIF3H GPATCH1 DNAJC14 RPN2 PGM3 TP53I11 POLD3 TGDS SNRPA1 MRPL11 OPLAH RAB3GAP1 POLR3H CNEP1R1 DPH5 PTPN23 AMACR CWC15 SDAD1 THADA PHPT1 UROC1 MIPEP COG5 PNO1 AIFM3 RPL35 CPSF3 NADSYN1 EXOC8 POLE DCTN2 MMAB DHRS12 CCT7 MRPS22 ARL1 NRDE2 MRPL9 MEPCE DNAJC3 ALDH6A1 SCFD1 TIMM29 DAD1 DNAJC10 FAM91A1 MEMO1 SLC1A2 UTP23 UBR3 CLP1 B4GALT7 VPS36 MTERF4 RTF2 PFDN1 RPL28 POFUT1 PARP2 SFTPD LMNB2 EMC4 HSD17B14 PSMC3 STARD10 ARF6 CTSB DBT METTL18 UBA5 UTP18 RPS16 ANKLE2 PAPLN NAXD ALDH8A1 NIPBL RICTOR HMGA2 ZFYVE19 MRPL13 ZC3H10 DOT1L L2HGDH CDC73 RFC1 UNG HIRA SACM1L HAT1 WDR18 TMEM147 RIOK2 PLAA ELP3 POLR1D CSE1L EIF2B5 LIN9 DCTN1 CSTF1 IGHMBP2 GTPBP6 DPY30 DDX1 RPF2 HRC LARS1 ADI1 TRAPPC5 LAS1L PCF11 GEMIN2 EXOC5 CHMP1B DDX4 CWC27 MRPL54 XRCC5 ATP6V1F RPL24 NUP35 POFUT2 ACOT9 NAT9 SCPEP1 MNAT1 KCNK18 BBOX1 CCDC6 C4orf33 GINS4 WDR36 WDR3 SDE2 SARAF RACGAP1 MED23 EPG5 FXN SEC62 AGXT2 TBCD NDUFA8 NAA30 STAMBP UBE3D MRPS21 UPF1 WBP11 WASHC1 WDR48 MAPKAP1 INTS9 PSMD4 AGPAT5 RIOK1 ANLN NDUFA13 COG6 UBR4 AASDHPPT KPNB1 HCCS SNIP1 UBA3 MAP2K7 PIGU DTYMK DMAC2L PWP2 SMC6 MRPS2 EBNA1BP2 MRTO4 VPS35L MRPL43 PSMD1 EIF3I PTPMT1 SRM KMO TRMT61A DENR ALG5 NFU1 MRPL17 NCBP1 TIMELESS MFSD11 UTP20 DDHD1 CYB5R4 NOP14 VPS35 TMEM68 ZNF830 IWS1 MTO1 RRP12 GULP1 LTN1 IMPACT GHITM SART1 NSA2 COLQ ATP5PD EIF3M SPAG6 RNASEH2B UQCC1 CCDC59 SEC63 RCC1 LSM3 TRMT112 PI4KB MRPL47 COX18 MT-CO3 CDK5RAP3 DDX18 ZWILCH ZFPL1 SNRPF MPHOSPH10 GPN3 OPA3 NSUN2 PAM RPL30 SF3B4 TPI1 SNRPD3 ANAPC10 RPS2 WBP4 NISCH NAGK PREB SSR4 DONSON PAAF1 NUDCD1 NPC2 RSL24D1 ATP6V0C ALDH5A1 BCCIP ECT2 POLRMT DYM PRMT9 NWD1 BRIX1 CCT3 MCAT GAPVD1 HTATSF1 LDHD GCLM RAD50 BIRC5 NDUFAF3 CMTR1 SUPT6H PGD ELOVL6 SYMPK INPP5F PLIN4 KYNU ATP13A1 CYC1 GMDS SF1 MED15 RBM8A CNOT4 ADCK2 CTDNEP1 PPM1D HDDC3 PDSS1 EIF2AK4 INTS5 PSMC6 FA2H UBL3 METTL1 OS9 PEX14 CRLS1 TARDBP RPL23 GCC2 LPO DNAJC8 RUVBL1 DCAKD BICC1 SLC25A21 CDCP2 SRP72 CUTC RPS12 ANAPC2 INTS1 VPS39 RGP1 ZPR1 EED RFC3 MRPS23 ENDOU BLTP1 PHB2 LRRC59 GSTK1 VBP1 LEO1 SNAPC4 PPP1R7 D2HGDH CPSF1 UGCG ZNFX1 DDOST ERMP1 NUP155 EIF3J PIK3C3 HAAO ZNHIT6 STX18 GALNT7 MOGS EMC2 RPS29 SLC7A6OS PES1 SNRNP27 GBE1 EPRS1 DPM1 EIF3B PDPR ANKRD40 SSR1 ERI1 BAG1 COPE DCXR TSKU USE1 RPL27A MON2 RALGAPB TDP1 DMAP1 RPL18A LSM7 PTGES2 PPP1R10 DLST RPL29 PNPT1 PNKP PXMP4 SEC13 RPL5 UBR5 GPN2 FOXRED1 DHCR24 RPL18 CHMP2A NUF2 GRIPAP1 PRC1 EIF2S1 KCMF1 PIN4 PPIE ANAPC5 NDUFA2 USP3 TENT2 TSLIG1 ORC5 GADD45GIP1 IDH3A PCSK2 PPAT YARS1 PSMA6 TUFM MCTS1 RPL10A ACBD6 GBA1 RPS15 NSUN4 ANXA7 HGS ACAD8 WAPL FAAH SGPL1 DDX27 GALNT5 MRPS5 PSMD8 ANKMY2 VEPH1 MSH2 FARSA SRP68 UTP25 EEF1G ALDH4A1 MICOS10 KRTAP10-7 IMP3 TMX3 MPHOSPH8 EFTUD2 DNAJB11 THOC7 CUL2 CCDC86 NLK LAMTOR2 C1QBP DDC DPH6 MEGF9 ROGDI PSMA2 GLRX5 PSMC1 NDUFS7 METTL13 ANKRD13C CHAF1B SRP14 DCPS RAB7A CANT1 EIF4H KIAA2013 COL6A1 COG1 CH25H NUDT19 ASPM SKP1 YTHDC2 PIGS RBSN TP53BP1 LSG1 APEH GLDC WDR4 ATE1 RPS11 ATP5PO ATRX PRPF19 VARS2 TICRR PSMB1 RPL37A KTI12 COQ7 GCHFR PPP1R14B PSMA3 CLNS1A PAN2 DNAJC21 PRMT7 SLC12A9 GDA LYAR MAST3 CLYBL NDUFB8 VMA12 OGFOD1 TUBA1B CCDC134 MRPL58 GLOD4 MRPL16 SPOUT1 TXNDC9 GMPS GLRX2 SND1 PDIA5 NUP98 RPL38 RBM28 NUDT18 SRP19 SLC40A1 PPP5C RNGTT GCSH NDOR1 RAB35 PCNA EXOSC8 PPP4C TRAPPC10 PDZD8 NUP214 MAK16 RPL27 SNRNP40 WRAP53 SHQ1 GATB NDUFB7 GNL2 CWF19L2 MLYCD OTUD5 PLCE1 ELOC COMTD1 MDH2 TBL2 ADRM1 TBC1D20 SPART SNRPG MCRS1 HNRNPK PHAF1 ERH C9orf78 ASNSD1 NDUFS3 MSRA RBM22 SERBP1 AUP1 RPL35A ASNS TMEM33 DLG5 DERA PIN1 POP5 ALDH18A1 ILRUN ATP5F1B RPSA MTR TXNDC17 ABCF2 RBM34 ETFB MRPL22 POLR1A RTCB RAB30 NUP93 INTS4 FUT8 ATOX1 CMC1 CFDP1 RACK1 SFT2D3 DNAJC16 PXDNL RPS6 NNT NASP NDUFA9 PWP1 ALYREF HAL AMFR NMD3 MMADHC PSMB4 MRRF LSM4 PRKRIP1 NLE1 CLPX EIF3G CCDC22 ESF1 MYBBP1A MTRR SAMM50 RANGAP1 MRPL19 RCL1 YIPF6 SPCS3 ECHDC3 ERAL1 PINX1 PTPA GPKOW POLR2K CLINT1 BCAS3 CIRSR ARFGAP1 BUD23 PFDN5 SRR LCLAT1 UBE4B AMDHD1 ASPG SCCPDH VPS16 SNX27 DIS3L2 WDR11 MOCS3 PRPF18 SRFBP1 SZT2 TXNL1 AFG1L PTS ZNF207 MRPL48 POLR2H SORD DDX10 IST1 TCOF1 EEF1AKMT1 METAP2 DRG1 TTC4 PRPF38A ERP44 PSME4 BUB3 RBBP5 SEC61G MED14 GTF3C1 BRAP SF3A3 RBM19 TFIP11 CLSPN NGLY1 TAMM41 NDUFAB1 TEX10 DEF8 CCDC124 PRRC1 PNP U2SURP APMAP HDAC8 FPGT LECT2 CD207 CD2BP2 RPL15 NCOA6 MRPL49 DCAF1 SRRT IER3IP1 MCM2 CPT2 AKTIP RPN1 RPS26 CZIB GLIPR2 AVL9 PI4KA TBPL1 PRCC DNAJC9 PQBP1 KARS1 DUT TRMT44 VPS51 ESD SSR2 MARCHF6 DNAJC17 PIGT TDP2 GCDH HID1 NOP53 MLEC ETFDH PAF1 FBXL17 POP7 SRBD1 CCDC93 MT-ND4 MESD RFC4 TSR1 DDX51 CHMP7 QRSL1 PAICS SRPRA NOB1 ZFP57 NDUFS2 PDIA6 PRODH EIF3E CNOT1 EXOSC2 KBTBD4 FARSB RPS3 PPIL2 ACADM PHAX MRPL46 MCM3 PPME1 COPS4 LGALS3 XPR1 HENMT1 LRRC57 PSMD6 DARS2 ATP6AP2 PSMC5 PSAT1 XPO4 TM9SF3 SLC38A9 ZCCHC8 UGDH NUP58 MFAP1 C1GALT1 WDR74 CLPP DCAF13 GOLGA6L1 SIRT6 CHCHD1 EIF2B2 NAE1 RPL36 RO60 SREK1IP1 RPP30 QDPR SLC75A1 CTR9 UQCRC2 RPS28 GLRX3 FNTA EIF3D MED17 R3HDM4 XRCC6 COQ3 PSMC2 CFAP20 TMEM135 RPL13 PDCD11 MRPS34 POLD2 ANAPC1 NCAPD2 FSCB CAPZB COA3 PPWD1 RPF1 PSMD9 SDR16C5 CYCS SLC66A2 FLII PSMD3 PHGDH ATP5IF1 CDK2 DDB1 LIG4 CHMP6 CFP DMAC2 DPYD NUDT21 TTLL12 EXOSC1 RPL4 NOL9 FKBP2 NOP58 METTL17 NOM1 GET4 PFN4 SRD5A3 ENOPH1 TTC3 HLCS PITHD1 MLST8 OPA1 DNPEP TYMS PSMD7 SEC61B CLEC16A ORC2 SLC30A9 DNTTIP2 GCLC DCAF7 NPEPL1 CHERP ILF2 SDHB TMEM209 POLR2D TIMM50 CRYL1 LRPAP1 NPDC1 LRRC47 NAA25 GTF2F2 TRAPPC1 ETFA NOP56 WDR70 AKAP1 RPL32 GDPGP1 ALDH7A1 PRPF38B CCNH EIF2A ATP6V1H POLR1B CDC45 ACMSD C5orf15 CKAP5 POLR2G PFDN2 ARL14EPL PALS1 QTRT2 MRPL21 MRPS26 PMPCA DDX6 MT-CO1 WDHD1 CCNC PXYLP1 IMP4 NCLN QTRT1 C19orf47 TOLLIP INCENP DNAJC13 SELENOT RPAP3 PSMA1 ALG2 MEAK7 MACO1 ECSIT FLAD1 RTRAF RPAP1 TPR FIP1L1 PARL AKAP10 SQOR ALG9 RABL6 ISCA1 CUL1 MRPL32 SIRT4 ILK RAB14 ANKFY1 EIF2S2 TGS1 TOPBP1 TNFAIP6 GAR1 PLRG1 CDC40 ZW10 CHDH SRP54 WDR33 HSD17B10 POP4 TANGO6 MRPL37 AFG2A DHX34 MRPL4 DTWD1 ATP5MF TIMM44 CCDC51 GDE1 MRPL15 TAF2 RRS1 STARD7 EIF2B1 RIOK3 SLC25A27 GLUL BUD31 GPAA1 PYROXD2 RPL14 SLBP TPT1 SLC31A2 SETD3 KDSR DCTN4 NDUFS5 DDX41 SLC25A11 FANCD2 TOP3B GOLGA5 CTH RAE1 TRAPPC13 CACTIN NGDN SF3B1 UTP3 SSB SLC6A8 CDC16 CTNNBL1 UBE2W RAPGEF1 MPI TFAM HDAC10 CNOT2 NDUFA12 MTIF2 NOP16 SF3A1 ARPC2 MRPS35 RER1 PGS1 POLA2 YJU2B RPL13A PIKFYVE B3GLCT PPIL1 MECR RNMT CHEK1 EIF2D SLC31A1 ATAD5 HSPB3 LPCAT3 VPS18 PRPF4 RIC3 VAC14 SMG1 G6PD CARNMT1 SYAP1 INTS11 SNX13 SYNJ2BP DNAJC11 MTG2 HSDL2 BPHL MRPS14 SART3 MPDU1 QKI PDE2A TMEM165 ZCCHC9 MED19 NOP10 COA1 ARMC1 NOL8 GUF1 NOL6 HBS1L NIP7 HIBCH CASK CIAPIN1 SF3B2 VTA1 UFM1 PRMT5 TTC38 GNPAT CDC42 UBXN4 WLS CWF19L1 IPO13 PHYH SETD4 BTAF1 SAP18 POLA1 ZNF598 MCM7 NOC3L DDX55 PSMD11 NDEL1 TCP1 PARK7 RPL6 CROT TTC27 NDUFB5 ATP6V1A RBBP6 MYG1 SRRM1 GTF3C5 CHID1 GTF2H1 RPS5 SMARCE1 ASPSCR1 RABIF RPA2 SLC25A44 MPHOSPH6 STX5 PPP6C POLR1C PHF10 VPS72 PYM1 SLC35C1 GCH1 YEATS4 COA4 AQR RABGGTB ADK VWA8 DERL1 HTATIP2 RTN4IP1 MTFP1 INTS2 RWDD1 SON RPL23A ALKBH4 LDAH HM13 ADAM10 PSMD13 RFT1 TALDO1 TRAPPC11 MRPL40 PUS1 SF3B6 MIMS1 PGLS B4GALT5 ZCCHC4 ATG7 SYVN1 GBF1 PABPN1 CYP4V2 RPS15A CGNL1 DUS1L SLC33A1 ABCD4 TRIP4 PPIL3 PRKCSH LSM12 ODR4 PEX3 SLC35F6 CDIPT DRC8 MGMT TOE1 PSMD10 HMGCR INTS13 WDR24 PSMD5 SLC25A3 DPAGT1 DHX35 PPP1R8 ALKBH8 DOLK NCSTN PCCB SF3A2 SLC39A11 CTSA HSPD1 USP29 MRPS28 TNPO3 DRG2 UMPS OSBPL9 RBM17 FCSK MCM5 EDC4 KIDINS220 PSMD12 TMPPE PPIL4 UBE2J2 PDHX HADH REEP2 DCP2 IBA57 XPOT BMS1 DBR1 MCM4 YARS2 PRPF39 TMEM208 PIGV PELO FAH MRPL38 CISD3 ELP4 TDRD3 CCT5 RMND1 SAMHD1 MITD1 EXD1 COA7 UQCRB AGA POLR2C COPA PLGRKT PEX11G DARS1 PSMD2 ACOT8 SESTD1 RBMX2 RPS24 POLE2 DDX47 RAD54L2 ASCC1 NUTF2 TMEM245 PAFAH1B1 ZDHHC6 COASY MTHFR DDX54 MED4 BOP1 RRP7A ACSF3 NPEPPS RSRC1 GPATCH11 USO1 ISCA2 ST13 SNX14 NDC80 ATP5F1A PBRM1 DAP3 ARB2A ISYNA1 BCL2L1 RABGEF1 CTSZ EPHX1 C9orf72 ATP6V0B PIH1D1 GOLIM4 PSMD14 NOL10 SLC25A20 PNN ATG3 PEX19 COQ6 RRP9 FARS2 HUWE1 TBCK ETHE1 ABAT PAN3 SPCS1 TSR2 MCCC2 SLC25A1 UFC1 ATPAF2 CLCN7 AMT PLPBP SKIC3 DUSP11 EI24 KRR1 TMA7 FAF1 RFC2 SNRPD1 DDX42 RPUSD2 RNASEH1 ATP5F1C DCTN6 TMCO1 NEMF MRPS10 ASH2L MOB2 DHX33 CUL3 FAF2 NIFK ADHFE1 SUB1 RPS23 RPS27A RABGGTA DLD EIF2S3 MRPS16 LNPK DROSHA KIN CRNKL1 AGXT ECHS1 CDC23 TIMCC EIF2B3 LSM8 SCAP CIAO1 DGAT1 DDX46 DAG1 MUC6 SYF2 VPS45 SMC3 SMG9 LPGAT1 NDUFB11 RB1CC1 EIF6 METTL9 SUCO NAA40 PHB1 SUCLG1 ACSF2 TFPI SCAPER TPRKB NDUFAF1 RPS13 LRPPRC HINFP TCF25 AACS MRPS6 VPS41 VIPAS39 XYLB SUGT1 USP47 TAB1 ZNF622 FBXL13 CEP97 PARG FAXC SSR3 SNUPN HSPE1 BPTF MAU2 NUP50 NUP54 NDUFB4 LMBRD2 SCLY ARHGAP11A SFXN2 TMSB4X SUPV3L1 COG4 TIPRL LGMN CRYZ PA2G4 HEATR1 EXD3 GSS GRWD1 COPS2 UFL1 INTS7 WDR43 WDTC1 DNAJC2 IGBP1 UPB1 PPP4R1 EXOSC3 NANP PNISR SSRP1 PHKB CTU1 SMPD1 UXS1 EIF5B CTNS PCYT2 COX15 EIF4ENIF1 ZCCHC24 KRI1 TOMM22 RPS19 SMC2 SMU1 SUPT5H LARS2 FH TKFC COPS3 EXOSC7 EXOC7 POLR2E PRPF6 PBK EARS2 PLA2G6 MYO6 DLAT HDLBP DECR1 CD109 CLASRP CSTF3 BYSL OXA1L THOC2 ETF1 SNAP29 NUS1 APRT GBA2 NUDT14 FBXO6 P4HB MDN1 CDC5L EDF1 PUS10 ZC3H13 MELK KDM8 PDPK1 PSPH MTREX GMPPB RCC1L HIGD2A NAT10 MAN2B1 SLC25A46 SDHAF4 AIFM1 TP53RK GLYCTK RMDN1 RAN GMPPA COG3 JAGN1 ACOT13 RPIA MED18 PPT1 NOA1 NDUFS8 RPL19 DNAJC1 MVK MADD CTU2 PHACTR3 ENGASE SLU7 NDUFV2 TMEM53 CHAT VASN NAA50 NSRP1 PDXK COX5A TRAP1 DSCC1 LSM1 ACIN1 FAU AASS RSU1 ITFG1 RPS7 PYCR3 FDXR MARCO MVD SCP2 GTF2B TRPA1 TARBP1 GPI OLA1 CCDC47 PRSS16 PFDN4 PNPLA8 MT-ATP6 TSR3 EIF3A RCN2 DHODH GOSR1 ACLY HSBP1 ALDH9A1 CYLD DESI2 AMDHD2 ZMAT2 PPP2R3C WDR82 NUDT2 DPH1 SDHC CDK9 UTP15 ELP1 GPHN MAPK7 SBSN POLR3C GSKIP DGKE UQCRFS1 C7orf25 RPL12 VPS28 PRP4K TMED10 PPTC7 ABCE1 VPS13B GALE ALG14 SNW1 ADSL OAT CCT2 GPCPD1 PIK3R4 CIT ECPAS AGL TBC1D13 NOC2L EFL1 FRMD8 TRIP13 TG NDUFB10 THOC5 SAE1 PBDC1 TIMM21 UBE2I MCEE AQP8 PPCS DNAL4 XPC SPA17 CAPN7 ZC3H14 OGT MOSPD2 PHF5A EMC10 RBM42 NUP85 OGA YKT6 TMEM98 MRPS31 PPCDC XAB2
